Paper: PMC6277681
Gene lists read by software from the paper's tables and supplementary files (Rummagene). Names were converted to human gene symbols, whatever the organism studied; row order is not kept.

Column: fimmu-09-02739.nxml--Tethering_rolling
Caption: priority in aging societies as it increases the risk for disability, hospitalization and mortality (**1**)  (Adhesion) molecules, cytokines and chemokines involved in different stages of the neutrophil recruitment in cremaster, lung, liver, kidney, and aortaECICAM-1L-selectinCx43 (indirectly)CD44Mac-1Mac-1, β2-integrinPSGL-1ICAM-1, ICAM-2CCR1***, CCR2, CCR5***, CXCR2CCR2CatG***CRAMP
Genes (5): CD44, QPCT, SELE, SELL, SELP

Column: fimmu-09-02739.nxml--Transmigration
Genes (8): CAMP, CCR1, CCR2, CD44, ICAM1, QPCT, SELL, SELPLG
